Source: Rummagene, which extracts columns of genes from supplementary tables. Genes are given as human symbols even where the study used another organism, and not in the table's order.

Genes (4): EXOSC10, EXOSC9, EXOSC2, ID1
Column: sensors-24-02863.nxml-Table_3-Unnamed_0

Paper: PMC11086106
